Paper: PMC8699408
Gene lists read by software from the paper's tables and supplementary files (Rummagene). Names were converted to human gene symbols, whatever the organism studied; row order is not kept.

Column: brainsci-11-01597.nxml--Case
Caption: ten caregivers (eight partners and two adult children), between October 2019 and May 2021 (**Table 1**)  Description of casesC1 *C2C3C4C5C6 **C7C8C9C10C11C12C13C14
Genes (8): C12orf57 C2 C3 C4A C5 C7 C9 SUPT20H
